Gene lists read by software from the paper's tables and supplementary files (Rummagene). Names were converted to human gene symbols, whatever the organism studied; row order is not kept.

Genes (7): PAXIP1, A2M, TREM2, ATP13A2, RETREG1, SLC6A4, KLK1
Column: 12888_2020_Article_2537.nxml--Gene_Analyzed
Caption: During a follow-up visit **2**  A list of genes analyzedATN1DNMT1ITM2BNPC1RPS27ATNFSF14

Genes (6): ACE, TRPM7, SNCA, BCHE, PICALM, GBA1
Column: 12888_2020_Article_2537.nxml--Unnamed_1
Caption: During a follow-up visit **2**  A list of genes analyzedATN1DNMT1ITM2BNPC1RPS27ATNFSF14

Genes (7): SNCB, ACHE, TYROBP, GRN, C9orf72, MAPT, PLAU
Column: 12888_2020_Article_2537.nxml--Unnamed_2
Caption: During a follow-up visit **2**  A list of genes analyzedATN1DNMT1ITM2BNPC1RPS27ATNFSF14

Genes (7): UBQLN2, MEOX2, SORL1, PLD3, ADAM10, CHMP2B, GSTO1
Column: 12888_2020_Article_2537.nxml--Unnamed_3
Caption: During a follow-up visit **2**  A list of genes analyzedATN1DNMT1ITM2BNPC1RPS27ATNFSF14

Genes (7): VCP, PRNP, CHRM1, APBB2, HFE, SQSTM1, MPO
Column: 12888_2020_Article_2537.nxml--Unnamed_4
Caption: During a follow-up visit **2**  A list of genes analyzedATN1DNMT1ITM2BNPC1RPS27ATNFSF14

Genes (6): CLU, HNRNPA1, PSEN1, NOS3, TARDBP, APOE
Column: 12888_2020_Article_2537.nxml--Unnamed_5
Caption: During a follow-up visit **2**  A list of genes analyzedATN1DNMT1ITM2BNPC1RPS27ATNFSF14

Genes (6): CR1, NOTCH3, HNRNPA2B1, APP, TBK1, PSEN2
Column: 12888_2020_Article_2537.nxml--Unnamed_6
Caption: During a follow-up visit **2**  A list of genes analyzedATN1DNMT1ITM2BNPC1RPS27ATNFSF14

Genes (6): DNMT1, TNFSF14, ATN1, RPS27A, ITM2B, NPC1
Column: 12888_2020_Article_2537.nxml--Unnamed_7
Caption: During a follow-up visit **2**  A list of genes analyzedATN1DNMT1ITM2BNPC1RPS27ATNFSF14

Paper: PMC7079379
